Paper: PMC2890516
Gene lists read by software from the paper's tables and supplementary files (Rummagene). Names were converted to human gene symbols, whatever the organism studied; row order is not kept.

Column: 1471-2407-10-192-S2.XLS-Foglio1-Gene_Gene_Set_Overlap_Matix
Caption: the computational Gene Set Enrichment Analysis (GSEA) we looked for gene overlaps between our AP-**2**  Additional file 2Table S2: Gene/Gene Set overlap matrix derived by using the datasets deposited in the Molecular Signatures Database. Row (A) and (B) presents the results of 72 genes identified in the screen here in relation to list all the datasets relevant to the analysis (C-V). The spreadsheet (Overlapgenset) identifies the abbreviations used in (C-V). Red boxes indicate overexpression, green boxes indicate downregulation (Yellow - no information deposited)  Click here for file
Genes (67): GCH1, INSL6, CYTIP, PPM1L, H2BC14, SLC25A30, JAG1, THBS1, SLC43A3, PPP2R5E, SCLY, AIFM1, MPV17, FXYD5, ABCD3, ASB1, PAPLN, SLMAP, LAMA3, UNC13B, GIGYF1, CCN2, MMP24, REM2, MSLN, TFAP2C, INSIG1, PCYT1A, ZMYND11, SLCO2A1, SNX9, DDX6, TRIM46, ELMO1, H2BC13, MBP, SEMA3B, PPP3CC, RASA1, HSD11B1, H3C11, ABCB9, FBXW7, BMPER, FST, H3C6, H2BC11, TNFAIP3, ATP6V1B1, PRSS12, GSTA3, IRAG1, ANLN, H1-2, BTBD3, SFTPD, EGR3, H3C4, COL15A1, ANTXR2, MAL, HEBP2, FXYD3, CETN2, AHCYL1, MEIS1, NT5C2
